Paper: PMC8297955
Gene lists read by software from the paper's tables and supplementary files (Rummagene). Names were converted to human gene symbols, whatever the organism studied; row order is not kept.

Column: Data_Sheet_3.DOCX-0-Supplementary_Table_3_Variants_in_cleft_lip-palate-associated_genes_found_exclusively_in_the_exome_of_patients_with_nonsyndromic_cleft_palate_only_NSCPO
Caption: of their previous association with NSCPO (Table 1), SCPO (Supplementary Table 2), and CLP (**Supplementary Table 3**)  Click here for additional data file
Genes (91): ESR1 PAX1 MYH3 KRT14 PHYH ADAMTS20 MMP2 TSC1 TCTN2 RYR1 SMOC1 ASXL1 KMT2A POMT1 DMGDH CC2D2A CTNNB1 DYNC2H1 ACTG1 TMEM237 CRIPTO COLEC11 PIK3R1 INPP5E STXBP1 EGFR IFT122 ACTN1 LBR TCN2 HLA-B PAX6 POMT2 FGD1 CTNND1 FLNB MYH9 NUP188 CEP290 SLC2A10 RPS26 CDON PTCH2 TNFRSF1A ABCA4 BRCA2 FOXH1 PIGG TBC1D32 ATM HLA-DRB1 COL1A2 CD96 SKI FUZ PIGO FGD4 DYNC2I1 ANK1 FKTN SMARCB1 LARGE1 WDPCP BMP7 TTC21B ROR2 JAG1 CHRNG RPS7 ADH1C EP300 RPS27 FBN1 RET RPL11 FRAS1 TMCO1 BRCA1 TGFB1 ARHGAP31 WDR35 PTCH1 NOTCH1 APC AHI1 EDAR DHODH RPGRIP1L FGFR3 KDM6A ACTA1
